Paper: PMC10940018 (part 2 of 8)
Gene lists read by software from the paper's tables and supplementary files (Rummagene). Names were converted to human gene symbols, whatever the organism studied; row order is not kept.

Column: mmc2.xlsx-Table_S5-Unnamed_6
Genes (2223): A1CF AASDH ABCB1 ABCB5 ABCB8 ABHD11 ABHD12B ABHD15 ABHD17B ABHD4 ABT1 ACAA2 ACADS ACAP3 ACBD5 ACE ACKR5 ACOT4 ACOX3 ACSF2 ACSM2B ACTL10 ACTMAP ACTRT3 ACVR2B ADAD1 ADAD2 ADAM20 ADAM29 ADAMTS10 ADAMTS14 ADAMTS15 ADAMTS5 ADAMTSL1 ADAMTSL4 ADAT2 ADCY4 ADGRA1 ADGRF1 ADGRF4 ADH6 ADIRF ADRA1B AFF2 AGAP3 AGER AGMAT AGO1 AGXT2 AIDA AIF1L AIM2 AIPL1 AK7 AKAP19 AKIRIN1 AKT1S1 ALB ALDH1B1 ALDOB ALG10 ALG2 ALKBH7 ALPK1 ALPP AMOTL1 ANGPT4 ANGPTL3 ANKRD13C ANKRD16 ANKRD22 ANKRD27 ANKRD34A ANKRD54 ANKRD55 ANO7 ANO8 ANO9 ANTXR2 ANXA8 AP1M2 AP1S2 APBB1IP APCDD1L APCS APLN APOA1 APOC4 APOH APOL1 APOL4 APOM ARAP3 ARG1 ARHGAP11B ARHGAP23 ARHGAP24 ARHGAP28 ARHGAP9 ARHGEF25 ARHGEF5 ARL4A ARMC6 ARMC7 ARMC9 ARMH1 ARPC4 ARPIN ARR3 ARSD ARSI ARSK ASAH2B ASB1 ASB5 ASCL5 ASF1B ASMT ASPDH ASPRV1 ASXL3 ATAD3A ATE1 ATF3 ATF7 ATG7 ATOH8 ATP1B4 ATP6V0A4 ATXN3 ATXN7L3 AUH AURKA AVP AVPR1A AXIN2 B3GAT2 B3GLCT B3GNT7 B4GALNT3 B4GALT1 BAG2 BAIAP2L1 BAIAP2L2 BANF2 BARHL1 BASP1 BATF2 BCL2L12 BCL2L14 BCL6B BFSP2 BICDL2 BLACAT1 BLOC1S2 BLOC1S4 BMF BMP1 BMP2 BMP8B BNC2 BOC BPI BPIFA3 BPIFB2 BPY2 BPY2B BPY2C BRIP1 BRMS1 BRSK2 BSND BST2 BTBD17 BTD BTN3A2 BTN3A3 BYSL C10orf53 C10orf62 C10orf71 C10orf88 C11orf86 C11orf96 C12orf42 C16orf78 C17orf113 C17orf58 C19orf25 C19orf44 C19orf81 C1GALT1C1L C1QA C1QB C1QC C1QTNF4 C1QTNF5 C1QTNF6 C1QTNF7 C1orf105 C1orf116 C1orf198 C1orf35 C1orf56 C1orf94 C20orf141 C20orf144 C20orf96 C21orf91 C2orf68 C2orf81 C3orf49 C3orf70 C4BPA C4orf17 C6 C6orf163 C6orf52 C6orf58 C8A C8orf88 CA1 CA13 CA5A CA5B CABLES1 CABP5 CABP7 CACNA1C CACNA1G CACNA1S CACNA2D4 CACNG1 CACNG8 CALCOCO1 CALHM5 CALHM6 CALU CAMK2D CAPN12 CAPN8 CAPSL CARD6 CARMIL3 CARNS1 CASP10 CASP14 CASP2 CASP5 CASTOR2 CATSPER3 CATSPERE CBLC CBLN3 CBLN4 CCBE1 CCDC12 CCDC120 CCDC126 CCDC148 CCDC15 CCDC163 CCDC170 CCDC175 CCDC180 CCDC182 CCDC191 CCDC198 CCDC50 CCDC54 CCDC61 CCDC62 CCDC63 CCDC80 CCDC92B CCL28 CCNB2 CCNB3 CCNO CCR2 CD14 CD163 CD163L1 CD1A CD1C CD209 CD226 CD247 CD27 CD276 CD40LG CD48 CD5 CD52 CD84 CD9 CDAN1 CDC25C CDC45 CDCA5 CDCA7 CDCA7L CDCP1 CDH23 CDH24 CDHR3 CDIN1 CDK12 CDK2 CDK3 CDKL1 CDRT15 CDRT15L2 CDX1 CEACAM19 CEACAM21 CEACAM4 CELA1 CEMP1 CENPF CENPH CEP128 CEP152 CEP19 CEP250 CEP55 CEP78 CEP85 CEP97 CES3 CFAP100 CFAP206 CFAP221 CFAP263 CFAP276 CFAP418 CFAP44 CFAP52 CFAP61 CFAP74 CFAP90 CFAP96 CFAP97D1 CFC1 CFHR2 CFHR4 CFL2 CFLAR CHAC1 CHAD CHAT CHI3L1 CHI3L2 CHIA CHRAC1 CHRNA4 CHRNA9 CHRNB1 CHRNB2 CHRNB3 CHRND CHST13 CHST14 CHST5 CIB2 CIB4 CILP CIMAP1A CIMAP1B CIMAP1C CIMIP2B CIMIP2C CIMIP4 CIMIP6 CISH CITED4 CKAP2L CLDN10 CLDN11 CLEC14A CLEC2D CLEC3A CLEC4E CLEC4M CLIC2 CLIC4 CLIC5 CLIC6 CLK2 CLMB CLN5 CLP1 CLPB CLTRN CMPK2 CMTM2 CNGB3 CNN2 CNTD1 CNTNAP4 CNTROB COA8 COBLL1 COL4A4 COL4A6 COPS7B COPS9 COQ8B CORIN COX4I2 COX7A1 COXFA4 CPA4 CPA5 CPLX2 CPN1 CPNE7 CPNE8 CPPED1 CPXM1 CR1L CRB2 CREB3L3 CRIP3 CRISPLD1 CRX CRYZL2P-SEC16B CSDC2 CSGALNACT2 CST5 CST9 CST9L CSTA CSTF1 CT45A7 CTAGE4 CTAGE8 CTLA4 CTRB2 CTSE CTXND1 CXCL10 CXCL14 CXCL17 CXCL9 CXXC4 CXXC5 CXorf38 CXorf51A CXorf51B CYB561A3 CYB561D1 CYB5D2 CYGB CYLC1 CYP11A1 CYP1A2 CYP2A6 CYP2D7 CYP2F1 CYP3A7 CYP4A22 CYP4Z1 CYP8B1 CYSLTR1 DAB2 DAO DAPL1 DAZL DBI DBR1 DCAF15 DCAF5 DCAF7 DCANP1 DCDC2B DCSTAMP DCTPP1 DCUN1D3 DDI1 DDX19B DDX60 DEFB118 DEFB119 DELE1 DENND1A DENND6B DESI2 DGAT2 DGKK DHRS9 DHX37 DIAPH1 DIRAS1 DISP2 DISP3 DLGAP3 DLX3 DMAC2 DMAC2L DMRT2 DMWD DNAAF10 DNAAF4 DNAAF6 DNAH10 DNAH12 DNAH14 DNAI3 DNAJC14 DNAJC19 DNAJC22 DNAJC27 DNAJC5B DNER DNHD1 DNMT3L DOK3 DOK6 DOLPP1 DORIP1 DPH5 DPP4 DPP9 DPPA2 DPPA4 DPPA5 DRC1 DRC12 DRC7 DSCAML1 DSCC1 DTWD1 DTWD2 DTX1 DTX2 DTX3L DUOXA1 DUSP23 DUSP4 DYNLT1 E2F1 E2F7 EBF2 ECHDC3 ECI1 ECRG4 ECT2 EDC3 EEF1A2 EEF1AKMT1 EEIG2 EFHD2 EGFL6 EGFLAM EGFR EGR4 EHF EIF2S3B EIF4E ELAVL3 ELAVL4 ELFN1 ELMOD2 ELMOD3 ELOA ELOF1 ELSPBP1 EMB EME1 EMILIN2 EMILIN3 EML4 ENAM ENC1 ENDOU ENDOV ENPP1 ENTPD3 EP400 EPDR1 EPHA7 EPHA8 EPM2A EPOP EPSTI1 ERCC1 ERCC6 ERFE ERH ERLN ERVH48-1 ESCO2 ESPN ESRRB ETFRF1 ETS1 EVA1C EVC EVX1 EXD2 EXD3 EXO1 EXOSC3 EYA3 FABP7 FAM110A FAM120AOS FAM120B FAM163A FAM167B FAM186B FAM194C FAM209B FAM20A FAM217A FAM217B FAM219B FAM222A FAM222B FAM228A FAM24A FAM3D FAM47C FAM78A FAM81B FAM86B1 FAM9C FANCC FANCD2 FANCD2OS FANCM FANK1 FATE1 FBLIM1 FBLL1 FBN3 FBXL22 FBXO27 FBXO32 FBXO42 FBXO43 FBXO44 FBXO5 FCAMR FCER1A FCER1G FCHO2 FCMR FCN3 FCRL5 FDCSP FDX1 FDX2 FEM1A FEZF2 FGA FGD3 FGF10 FGF23 FGF4 FGF6 FGFRL1 FGR FHDC1 FHIP1A FIBCD1 FIBIN FIGN FITM1 FIZ1 FKBP7 FKBP8 FLACC1 FLI1 FLT4 FLYWCH1 FMNL3 FNDC10 FNDC7 FNTA FOXA3 FOXB1 FOXN2 FOXN3 FOXO6 FOXP3 FOXP4 FREM1 FREY1 FRG2 FRMPD4 FSCB FSIP2 FUOM FUT2 FUZ FXYD4 FXYD5 FYB1 FYB2 FYRD1 GALNT14 GALNT5 GALNTL5 GARIN1B GATA5 GATAD2A GBGT1 GBP1 GBP3 GBP4 GCAT GCG GCNT2 GCSAM GDA GDF11 GDF3 GDNF GEN1 GGCX GGN GGT1 GHDC GHRL GHSR GIGYF1 GINS3 GINS4 GIP GJA5 GLDC GLDN GLIPR1 GLIPR2 GLIS2 GLOD5 GLT1D1 GLT8D2 GLYAT GLYATL1 GLYCTK GMPPB GNAL GNG2 GNGT2 GNLY GOLT1A GPAT2 GPBP1L1 GPC3 GPCPD1 GPHA2 GPHRA GPIHBP1 GPR108 GPR146 GPR15 GPR156 GPR160 GPR173 GPR174 GPR35 GPR55 GPR61 GPR68 GPRC5A GPRC5D GPSM1 GPSM3 GPX8 GRIN3A GRPEL2 GRPR GSDMC GSTT4 GSX1 GTF3C4 GTPBP10 GTSF1L GUCA1C GYPA GZMB GZMH GZMK GZMM H1-3 H1-7 H2AC12 H2AC18 H2AC19 H2BC14 H2BC5 H2BW2 HACD4 HAPLN1 HAPLN3 HARBI1 HAS3 HASPIN HAUS5 HBA1 HBA2 HBB HBD HBE1 HBG2 HCAR1 HCN3 HDGFL1 HEATR1 HEMGN HEMK1 HEPN1 HERC6 HEYL HID1 HINT3 HIVEP3 HK2 HKDC1 HLA-A HLA-B HLA-C HLA-DMB HLA-DOA HLA-DRA HLA-DRB1 HLA-E HLA-F HLA-G HMGB4 HMGXB3 HMHB1 HNF1A HNF1B HNF4A HORMAD2 HOXA7 HOXB4 HOXC11 HPS6 HPSE2 HPX HS3ST3A1 HS3ST6 HSD11B1L HSD17B8 HSFY1 HSFY2 HTD2 HTRA3 HVCN1 HYAL2 HYI HYKK ICOSLG IDO1 IFI27 IFI27L2 IFI35 IFI44 IFI44L IFIH1 IFIT1 IFIT2 IFIT3 IFIT5 IFITM1 IFITM10 IFITM2 IFITM3 IFNA14 IFNA2 IFT172 IFT22 IGDCC3 IGFBPL1 IGFL2 IGLON5 IKBIP IKZF1 IL12RB1 IL17C IL18BP IL20 IL20RB IL22RA2 IL31RA IL37 IL40 IMMP2L IMPG2 INAFM1 ING5 INIP INO80 INO80D INPP5E INPP5J INSL3 INSL4 INSL5 INSM2 INTS8 IPMK IPO11 IQCF5 IQGAP3 IRF1 IRF9 IRGQ IRS4 ISG15 ITFG2 ITGB2 ITIH6 ITK ITLN1 IVD JAK3 JAZF1 JMJD1C JMJD6 JPT1 KASH5 KAT14 KATNIP KBTBD4 KBTBD8 KCNC4 KCNE2 KCNE3 KCNH3 KCNIP4 KCNJ11 KCNJ15 KCNK16 KCNK17 KCNK3 KCNMB2 KCNU1 KCP KCTD19 KCTD3 KDM4B KDM7A KHDC3L KIAA0040 KIAA1210 KIAA1549 KIAA1755 KIAA1958 KIF12 KIF2B KIF3B KIF5A KIR2DL1 KIR2DS4 KLB KLF15 KLF16 KLF18 KLF8 KLHDC7B KLHDC8B KLHL35 KLHL36 KLK12 KLK14 KLK15 KLK3 KLK4 KLK7 KLK9 KMT5A KMT5C KNOP1 KNTC1 KREMEN1 KRI1 KRR1 KRT17 KRT222 KRT25 KRT75 KRT82 KRTAP19-3 KRTAP4-1 KRTAP4-6 KRTAP4-8 KRTAP4-9 KRTAP5-9 KRTAP9-3 KRTAP9-8 KRTDAP KXD1 KYAT1 L3MBTL2 LAMP3 LAMTOR1 LAP3 LARGE2 LARP4 LARP4B LASP1NB LATS1 LATS2 LCN10 LDLRAP1 LEMD1 LENG1 LGALS14 LGALS2 LGALS3 LGALS8 LGALSL LGR6 LHFPL1 LHX4 LILRA1 LILRA3 LIMA1 LINGO3 LLPH LMAN1L LMCD1 LMOD1 LOC100533997 LOC100996750 LOC112267881 LOC400499 LOC728743 LOXHD1 LOXL3 LOXL4 LPA LPIN3 LRAT LRATD2 LRCH1 LRFN1 LRFN2 LRG1 LRR1 LRRC14B LRRC27 LRRC42 LRRC45 LRRC55 LRRC56 LRRC74A LRRC75B LSMEM1 LTBP2 LURAP1 LUZP4 LY6G6C LY9 LYG1 LYLDT1 LYPD6B LYZL4 LYZL6 LZIC MACF1 MACO1 MAD2L2 MAGEB4 MAGEL2 MAGI1 MAGIX MAJIN MAL MANEAL MAOA MAP1LC3A MAP3K7CL MAP4K1 MAP6 MAPDA MAPK8IP2 MARCHF4 MARS2 MARVELD3 MAS1L MATN3 MB MBIP MCEMP1 MCHR2 MCM8 MCU MDH1 MDH1B MED11 MED19 MED30 MED6 MEDAG MEFV MEIOB MEIS3 METRNL METTL13 METTL16 METTL26 MEX3A MFAP5 MFRP MFSD11 MFSD6 MIDEAS MIEF2 MIMS2 MINDY4 MINDY4B MIP MISFA MISP MLANA MLKL MLLT6 MLXIP MLYCD MMP17 MMP28 MOB3C MOBP MON1A MORN3 MORN5 MOV10 MPEG1 MPI MPL MPPE1 MPV17L2 MRAP2 MRGPRF MRM1 MROH6 MROH8 MRPL12 MRPL14 MRPL41 MRPL42 MRPL45 MRPL50 MRPL52 MRPL55 MS4A2 MS4A4A MST1 MTBP MTFP1 MTG2 MTHFS MTRF1L MTUS2 MUC12 MUC13 MUCL3 MUTYH MVK MVP MX1 MYCL MYCT1 MYEOV MYH1 MYH7B MYL5 MYLK2 MYMX MYO19 MYO3A MYO5C MYO7B MYOM3 MYORG MYPN MYPOP MZF1 NAA50 NAALADL1 NAGS NAPB NARF NAT1 NAT2 NAXE NCKAP5L NDFIP2 NDOR1 NDUFAF6 NDUFB9 NEFL NEIL3 NEK10 NEK6 NELFCD NEMP2 NEURL2 NEUROD4 NEUROD6 NFAM1 NFATC2 NFIC NFIX NFKBID NFRKB NHSL3 NIBAN2 NIBAN3 NICN1 NICOL1 NIPSNAP3B NKIRAS1 NLGN2 NLRC5 NLRP2B NLRP4 NLRX1 NMD3 NMI NMNAT3 NMUR2 NNAT NOA1 NOBOX NODAL NOG NOL6 NOPCHAP1 NOTUM NPAT NPC1L1 NPL NPM2 NPPA NPY4R NPY4R2 NR1D1 NR1H4 NR6A1 NRBF2 NRBP2 NRK NRL NRSN1 NSD2 NSMCE2 NTNG1 NUDT14 NUDT16 NUDT22 NUDT6 NUF2 NUP62CL NUTM1 NUTM2A NUTM2B NUTM2E NUTM2F NUTM2G OAS1 OAS2 OBP2A OBP2B OBSCN OCIAD2 ODAPH ODF1 OGFOD1 OGFOD2 OGG1 OLAH OPALIN OPN5 OPTC OR10H3 OR10J1 OR1D5 OR1I1 OR2A7 OR2B3 OR2H1 OR51B2 OR51E1 OR51I2 OR51M1 OR52A1 OR6B1 OR8D2 ORMDL2 OSBP2 OSM OTC OTUD5 OTUD7B OVGP1 OXNAD1 OXR1 OXT P2RX2 P2RY4 PABPC1L PACC1 PACRGL PACSIN1 PAGE2B PALM3 PANX2 PAPOLG PAQR5 PARP10 PARP11 PARP14 PARP9 PARPBP PASD1 PATE2 PATL2 PAX7 PBRM1 PCDHB8 PCED1A PCED1B PCNX1 PDAP1 PDCD2L PDE11A PDE12 PDE7B PDIK1L PDPN PDZD11 PDZD4 PDZD7 PEBP4 PERM1 PEX14 PFKFB1 PFN4 PGA4 PGA5 PGBD3 PGM2L1 PGPEP1 PGR PHACTR3 PHF23 PHF6 PHF7 PHGR1 PHKA1 PI16 PIAS2 PID1 PIGH PIGM PIGR PIP5K1A PITX1 PIWIL4 PKD1L2 PKLR PKP2 PLA2G12A PLA2G12B PLA2G2A PLA2G4F PLAAT4 PLAC9 PLAU PLCH1 PLEKHA2 PLEKHA7 PLEKHA8 PLEKHF1 PLEKHG4 PLEKHG4B PLEKHH1 PLEKHH2 PLEKHM3 PLG PLPP5 PLSCR1 PM20D1 PNCK PNLIPRP1 PNMA8B PNOC PNPLA8 POC1A POFUT3 POGLUT1 POLL POLR1D POLR2C POLR3GL PON1 POU2AF3 POU3F2 POU3F4 POU5F1B PPARG PPEF2 PPFIBP1 PPHLN1 PPM1E PPM1M PPM1N PPP1R13B PPP1R14A PPP1R1C PPP1R36 PPP1R3B PPP1R9B PPP2R3A PPP3R2 PPTC7 PQBP1 PRAC1 PRAC2 PRADC1 PRAMEF11 PRAMEF13 PRAMEF14 PRB4 PRDM1 PRDM11 PRELP PRICKLE1 PRKAA2 PRKAR1B PRKG1 PRLHR PRM1 PRM3 PRMT2IP PRMT8 PRND PROCA1 PROKR2 PROSER2 PROSER3 PRPF40B PRR18 PRR29 PRR32 PRR9 PRRT1 PRSS12 PRSS3 PRSS54 PRSS58 PRTG PRXL2B PRXL2C PSAT1 PSG11 PSG3 PSG6 PSG7 PSMB8 PSMB9 PSME2 PSMG4 PTBP1 PTGES3L PTGR1 PTPMT1 PTPN18 PTPN21 PTPN6 PTPRU PURG PYCARD PYGO2 PYHIN1 PYROXD2 QPRT R3HDM4 R3HDML RAB23 RAB39B RAB3A RAB3D RAB4B RABL6 RAI14 RANBP17 RASA3 RASAL1 RASAL2 RASAL3 RASD1 RASGRP4 RASSF9 RAX RBAK-RBAKDN RBBP4 RBBP8NL RBBP9 RBL1 RBM22 RBM45 RBM46 RBMS3 RBMY1F RBMY1J RBP2 RBP5 RBP7 RCCD1 RCOR2 RCSD1 RD3 RDH10 RDM1 REC114 REEP6 REG1A REG4 RELT RETNLB REXO4 RFESD RFLNA RFPL1 RGL3 RGS6 RHBDL3 RHD RHO RHOJ RHOU RIC3 RIC8B RIMBP3B RIMBP3C RIMS4 RIPOR1 RNASE11 RNASEH2C RNF112 RNF125 RNF133 RNF141 RNF144B RNF181 RNF212 RNF212B RNF24 RNF39 ROBO4 ROPN1 ROPN1L RP9 RPAP2 RPGRIP1 RPH3AL RPL36 RPP14 RPP25L RPS6KA4 RPUSD1 RRS1 RSAD2 RSBN1L RSPH4A RTBDN RTF1 RTN4R RTN4RL2 RUSC2 RXFP1 S100A11 S100A13 S100A16 S100A6 S100A8 S100A9 S100P S1PR2 SACK1A SACK1F SACK1G SACK1H SAGE1 SALL3 SALL4 SAMD13 SAMD15 SARNP SAXO1 SBSN SBSPON SCAF1 SCARA5 SCARB2 SCEL SCGB1A1 SCGB2A1 SCGB3A2 SCML2 SCN10A SCN7A SCRT1 SCUBE3 SDC1 SDHAF4 SDK2 SEC13 SEC14L2 SEC16B SECTM1 SELENON SELENOS SEMA4D SEMA4G SEMA5B SEMA7A SENP2 SEPTIN12 SEPTIN3 SERHL2 SERPINA1 SERPINA2 SERPINA3 SERPINB2 SERPINB3 SERPINB4 SERPINF1 SERPING1 SEZ6L2 SF3A1 SF3B6 SFRP2 SFT2D1 SFT2D3 SFXN5 SGF29 SGO2 SGSM3 SH2B1 SH2D5 SH3BP5L SH3GLB2 SH3PXD2B SH3RF1 SH3RF2 SH3RF3 SH3TC1 SHANK3 SHB SHE SHH SHISA3 SHISA7 SHISA9 SHQ1 SIAE SIGLEC9 SKA3 SLAMF1 SLAMF7 SLAMF8 SLC10A2 SLC10A7 SLC12A8 SLC12A9 SLC17A7 SLC1A7 SLC22A12 SLC22A14 SLC22A16 SLC25A17 SLC25A19 SLC25A2 SLC25A25 SLC25A26 SLC25A30 SLC25A34 SLC26A2 SLC2A11 SLC2A12 SLC2A8 SLC2A9 SLC30A2 SLC30A6 SLC30A8 SLC31A1 SLC32A1 SLC33A1 SLC35B4 SLC35F5 SLC35F6 SLC38A10 SLC38A9 SLC39A14 SLC39A8 SLC3A1 SLC41A2 SLC45A1 SLC45A3 SLC45A4 SLC4A11 SLC51B SLC5A1 SLC5A12 SLC5A5 SLC5A8 SLC67A1 SLC6A17 SLC6A4 SLC7A6 SLC7A6OS SLN SLX1A SLX1B SLX4 SMARCAD1 SMCR8 SMG9 SMIM10L2A SMIM12 SMIM29 SMIM30 SMLR1 SMYD1 SNAP25 SNAP47 SNAPC4 SNCB SNCG SNRNP48 SNRPC SNX13 SNX21 SNX33 SOD2 SOFU1 SORCS2 SOX17 SOX5 SOX6 SOX8 SP6 SP8 SPACA4 SPANXA1 SPANXA2 SPATA12 SPATA13 SPATA16 SPATA18 SPATA31C2 SPATA31F1 SPATA31F3 SPATA31G1 SPATA31H1 SPATA33 SPATA4 SPATA9 SPC24 SPC25 SPDYE1 SPEF2 SPEG SPINK4 SPINK5 SPINK7 SPMIP5 SPMIP8 SPMIP9 SPN SPRR2G SPRY3 SPRYD3 SPSB4 SPTBN4 SRA1 SRCIN1 SRL SRPX2 SSC5D SSTR2 ST20-MTHFS ST3GAL1 ST6GALNAC4 ST8SIA5 STAC2 STAG3 STARD8 STARD9 STAT1 STAT2 STIMATE STK16 STK33 STMN3 STMN4 STOX1 STRA6 STRBP STRIP1 STRIP2 STUM STX17 STX1B STYX SUN5 SUSD3 SUV39H1 SVEP1 SWT1 SYCE3 SYCN SYK SYN2 SYNE4 SYS1 SYT4 SYT6 SYTL2 SYTL4 SYTL5 SZT2 TAB1 TAF6L TAL2 TAP1 TAP2 TAS2R7 TAS2R8 TATDN2 TBC1D10C TBC1D14 TBC1D16 TBC1D22B TBC1D25 TBCC TBCCD1 TBCK TCEANC2 TCF19 TCF21 TCP10L TCTN1 TCTN2 TDO2 TDP1 TEAD2 TENT5B TESPA1 TEX101 TEX11 TEX13A TEX26 TEX264 TEX35 TEX38 TEX44 TEX47 TEX51 TEX53 TFAP2D TFCP2L1 TFDP2 TFF1 TGIF1 TGIF2LY TGM6 TGM7 THAP6 THAP8 THEM5 THSD4 TICRR TIFAB TIGD7 TIMM22 TIMM29 TIMP1 TIMP2 TIPE1 TIPE2 TKFC TLCD1 TLR10 TLR4 TLR6 TLR9 TM6SF2 TM7SF3 TMC5 TMCO4 TMED6 TMEM101 TMEM107 TMEM114 TMEM120B TMEM128 TMEM132A TMEM139 TMEM143 TMEM144 TMEM150C TMEM154 TMEM156 TMEM167A TMEM174 TMEM179 TMEM18 TMEM185B TMEM201 TMEM204 TMEM208 TMEM221 TMEM230 TMEM234 TMEM238 TMEM242 TMEM265 TMEM40 TMEM53 TMEM54 TMEM63B TMEM86A TMEM88 TMEM92 TMIGD3 TMPRSS3 TMPRSS6 TMT1B TMTC4 TNFAIP6 TNFRSF10A TNFRSF10D TNFRSF11A TNFRSF19 TNFRSF9 TNS2 TOM1L2 TP53INP1 TP53INP2 TPBGL TPCN2 TPK1 TPPP TPRG1 TRAPPC2L TRARG1 TREM1 TRERF1 TRIM22 TRIM29 TRIM35 TRIM39 TRIM47 TRIM55 TRIM61 TRIM67 TRIM69 TRIM7 TRMT10A TRMT10C TRNP1 TRPC5OS TRPC7 TRPM6 TRPM7 TSACC TSBP1 TSHZ2 TSLIG1 TSLP TSNARE1 TSPAN10 TSPAN16 TSPAN18 TSPAN4 TSSK2 TSSK6 TTC21A TTC5 TTC7A TTC9B TTLL12 TTLL2 TTN TTR TUB TUBA3C TUBA3D TUT7 TWF1 TXNDC12 TYR TYW5 U2AF1L4 UBALD1 UBASH3B UBE2E2 UBE2L6 UBE2QL1 UBE2T UBE2U UBLCP1 UBQLNL UBXN10 UBXN2B UCHL5 UCN UCN2 UCP3 UEVLD UFD1 UGGT1 UGP2 UGT1A1 UGT1A10 UGT1A3 UGT1A4 UGT1A5 UGT1A6 UGT1A7 UGT1A8 UGT1A9 UGT2A1 UGT2A2 UNC119B UNC13D UNC45A UNC5A UNK UPB1 UPK2 UQCC6 URM1 USP13 USP28 USP37 USP42 USP44 USP5 USP51 UTP23 VANGL1 VCX2 VEPH1 VGLL2 VIL1 VIM VIT VPS25 VPS33A VPS37D VSIG1 VSIG4 VSNL1 VTI1A VWA3A WARS1 WARS2 WDCP WDFY1 WDR27 WDR33 WDR5 WDR76 WDR77 WDR81 WDR86 WDR89 WDR93 WFDC3 WFIKKN2 WIZ WNK3 WNT16 WNT7B WNT8A WRAP53 WWC1 WWOX XAGE2 XIRP1 XKRX XPO4 XPR1 YDJC YPEL3 YWHAG ZACN ZBED2 ZBED3 ZBED8L ZBTB2 ZBTB25 ZBTB44 ZBTB46 ZBTB47 ZBTB7B ZBTB7C ZBTB9 ZC3H11D ZC3H12B ZC3H18 ZCCHC17 ZCCHC3 ZDBF2 ZDHHC18 ZDHHC19 ZDHHC24 ZFAT ZFP30 ZFP42 ZFP82 ZFPM1 ZFY ZFYVE19 ZFYVE21 ZFYVE28 ZGLP1 ZIC3 ZKSCAN7 ZMAT5 ZNF10 ZNF142 ZNF174 ZNF18 ZNF180 ZNF19 ZNF2 ZNF200 ZNF232 ZNF233 ZNF236 ZNF283 ZNF284 ZNF286A ZNF296 ZNF311 ZNF319 ZNF337 ZNF385A ZNF407 ZNF414 ZNF418 ZNF419 ZNF426 ZNF43 ZNF433 ZNF438 ZNF444 ZNF445 ZNF446 ZNF449 ZNF461 ZNF48 ZNF490 ZNF496 ZNF503 ZNF507 ZNF510 ZNF511 ZNF526 ZNF527 ZNF528 ZNF536 ZNF546 ZNF550 ZNF551 ZNF552 ZNF554 ZNF555 ZNF557 ZNF582 ZNF589 ZNF592 ZNF598 ZNF616 ZNF621 ZNF630 ZNF653 ZNF655 ZNF662 ZNF664-RFLNA ZNF668 ZNF683 ZNF689 ZNF691 ZNF71 ZNF747 ZNF75D ZNF765 ZNF777 ZNF780B ZNF800 ZNF814 ZNF823 ZNF830 ZNF835 ZNF839 ZNF850 ZNF865 ZNF92 ZNFX1 ZNRF4 ZSCAN12 ZSCAN2 ZSCAN22 ZSCAN31 ZSWIM3 ZSWIM7 ZSWIM9 ZYG11A ZZEF1

Column: mmc2.xlsx-Table_S5-Unnamed_12
Genes (127): ALYREF APOBEC3A ASAH2 BARD1 BMP5 BMPER BOLA3 BRINP3 C12orf75 CA10 CALN1 CATSPER3 CCDC149 CCL3L1 CCL3L3 CEP131 CHRM3 CLHC1 COPZ2 CORO1A CRHBP CXCL10 CXCL16 CYBB DDX60 DFFB DPP10 EFHC2 FABP4 FADD FAM117A FAT4 FBXL8 FGF3 FGL2 FNBP1L FOXF1 G6PD GABRB2 GABRE GDF7 GPAM GPR6 GPRC5C GSTT2 GSTT2B H3C2 H4C1 H4C2 HAND2 HDAC9 HLA-DQA1 HLA-DRB5 HOMER1 IFI44 IFI44L IFIT3 IFT43 IL32 IL6 IPCEF1 KRT3 KRTAP3-2 LGALS7B LIN7A LMOD2 LPIN1 MEP1B MESP1 MICU3 MMP17 MRPL15 MRPL54 MSR1 NOSTRIN NPAS4 NRSN1 NUDT15 OGN OLR1 OMD P2RX3 PAPOLB PDGFRL PDHA2 PDYN PKHD1L1 PLIN2 PPP1R2C PRG4 PRKAG3 PRSS16 PRXL2B PSORS1C1 PTPRR ROBO2 RYR1 S1PR1 SCAND3 SFTPA1 SLC20A1 SLC26A7 SLC35D1 SLC46A2 SLC47A1 SLC9A2 SPAG11B STEAP1 STEAP2 SVIP TAF2 TBC1D31 TLL1 TMPRSS11D TNC TSSK2 TTBK2 TUBB8B TUSC1 TVP23A UNC13B UPK3A UST XAF1 XIRP2 ZBTB34 ZG16B
